Paper: PMC5390115 (part 10 of 38)
Source: Rummagene, which extracts columns of genes from supplementary tables. Genes are given as human symbols even where the study used another organism, and not in the table's order.

Column: mmc7.xlsx-DE_Lists-Unnamed_36
Genes (554): ABCA6, ABCB7, ABCC10, ABCC4, ABCG2, ABRAXAS1, ABTB1, ACAD11, ACADVL, ACKR1, ACKR3, ACOX2, ADAMTS18, ADD1, ADGRG6, ADIRF, ADRB2, AFAP1, ALDH1A1, ALDH1A2, ALDH2, ALKBH3, ALPK1, ALPL, ANKRD1, ANKRD13A, ANKS1A, ANXA2, ANXA2R, ANXA3, AP2A2, APLP2, APOL1, APOL3, APOL6, ARHGAP17, ARHGAP20, ARID5A, ARL4A, ARL6IP5, ARMCX2, ARMCX3, ASL, ASPH, ASS1, ATF6B, ATP8A1, ATP8B1, BBS4, BCCIP, BCL7B, BCL7C, BGN, BMPER, BST1, BST2, BTN3A1, C2CD2, CALCOCO2, CALHM2, CALM2, CAMKMT, CARD10, CASP10, CAT, CAVIN2, CBR3, CBX7, CCDC121, CCDC144A, CCDC191, CCDC68, CCDC82, CCL20, CD151, CD68, CDC37L1, CDK10, CDK3, CDK5RAP3, CDON, CENPE, CEP112, CEP135, CEP290, CETN2, CFAP58, CFB, CFH, CFI, CFLAR, CGAS, CGNL1, CIP2A, CIRBP, CKAP2, CLDN11, CLEC3B, CLK2, CLU, CMTR1, COL12A1, COL3A1, CPNE5, CPT1A, CPT1C, CRBN, CRISPLD1, CROT, CRTC1, CRYZ, CTNNAL1, CTNNBIP1, CTSC, CTSH, CWC22, CXCL2, CXCL3, CYBRD1, DDIT4, DDX60L, DHRS3, DIPK2B, DISP1, DLD, DMPK, DNAJB4, DNAJC11, DNASE1L1, DOCK1, DPP4, DPYD, DPYSL3, DUSP6, DYNC1I2, DYNC2I2, DYNLT3, ECI2, EDA, EDEM2, EFNA1, EFNB2, EGFL7, EHHADH, EIF2AK2, ELAC2, ELK3, ELMOD1, ENSA, ENTPD1, ENTR1, EOGT, EPB41L2, EPB41L3, EPB41L5, EPS8, ERMAP, ESCO1, EXOC6, FABP4, FAM185A, FAM229B, FAM3A, FAN1, FARS2, FBLN5, FBXO3, FHDC1, FIS1, FLRT2, FN1, FNTA, FOXC1, FRAS1, FRMD4B, FUNDC1, FZD3, GAS6, GDAP1, GIMAP2, GIMAP4, GIMAP7, GIMAP8, GINS4, GJA4, GJA5, GLCE, GLUD2, GNA14, GNAI1, GOLGA2, GOLGA8B, GOLGB1, GPKOW, GPR75-ASB3, GPRASP2, GSE1, GSTM3, GSTT2B, GTPBP2, H1-0, HACD4, HAPLN3, HDAC10, HERC6, HEY1, HHEX, HLA-E, HMOX2, HOXB3, HSD17B10, HSPA12B, HSPA2, HYOU1, ICAM1, ID1, IFT80, IK, IKBKE, IL18R1, IL1R1, IL32, IL33, IL33R, ILF2, ILKAP, INPP4B, INSR, INVS, IQCB1, ITGA1, ITGB4, ITPR2, JUNB, KANK3, KCTD12, KCTD15, KDM4C, KIAA0753, KLF10, KLF2, KLF4, KLHL3, KPNB1, KRIT1, LAMB3, LAMC2, LDB2, LDLRAD4, LHFPL6, LIFR, LIMA1, LIMCH1, LMO7, LRRC37A, LTA4H, LYZ, MAGED2, MAGED4B, MAMDC2, MAP1A, MAP2, MAP3K5, MARCHF7, MAT2B, MATN2, MCM7, MCM8, MCMBP, MDK, MDM4, MED7, METTL14, MFF, MGP, MKNK2, MLIP, MMP16, MMRN1, MOCOS, MPZL2, MRAP2, MRI1, MRPL22, MRPL3, MRPS33, MTIF3, MTRES1, MTUS1, MYEOV, MYL6, MYOF, MYPOP, NACAD, NAGK, NCOA7, NDUFA2, NDUFA8, NDUFS8, NEDD8-MDP1, NEFH, NEGR1, NET1, NMT1, NNMT, NPEPPS, NPIPB3, NR1H3, NR2F1, NR2F2, NTPCR, NTS, NUCB2, NUDCD1, NUF2, NYNRIN, OAZ2, OXNAD1, PALM, PAPLN, PARP15, PCDHGA11, PCF11, PCMTD2, PDCD4, PDGFRL, PDIA6, PDK4, PECAM1, PEX2, PFDN5, PGGHG, PHETA1, PHF20, PIAS3, PIGC, PIGQ, PIK3C2B, PIK3IP1, PIP5KL1, PLAGL1, PLCB3, PLCG2, PLD1, PLEKHH3, PLIN2, PLLP, PLOD2, PLPP3, PLSCR4, PLTP, PMVK, PNISR, PNO1, POLR2J, POSTN, PPFIBP2, PPIA, PPIB, PPIG, PPP1R12C, PPP1R21, PRCP, PRDX2, PRELID3A, PRELID3B, PRICKLE1, PRICKLE2, PRIM1, PRSS23, PRUNE2, PSMC1, PSMG3, PTGER4, PTPN12, PTPRB, PTPRD, PUM3, PUS7, RAB15, RAB27A, RALB, RAMP2, RAP1GDS1, RARB, RASSF1, RASSF9, RBFA, RBL2, RBM10, RBM42, RBM5, RBMX, RDH13, RGL2, RGPD5, RGS7BP, RILP, RIOK1, RNASE1, RNF125, RNF215, RNLS, ROGDI, RPL37A, RPL7L1, RPS10, RSPO3, RTN4RL1, RUNX1T1, S1PR2, SAMD9L, SAP30, SCN9A, SCUBE1, SDC1, SDCBP2, SDF4, SELE, SEMA3A, SEMA3G, SEMA4D, SEMA7A, SEPTIN7, SERF1A, SERF2, SERPINB6, SERPINB9, SETBP1, SGSM2, SH2B1, SHISA2, SHPRH, SLC22A23, SLC2A11, SLC40A1, SLC43A2, SLCO2A1, SLF2, SMARCAL1, SMARCE1, SMC4, SMPD2, SNCG, SNRPA, SNX14, SORBS2, SOX13, SP140L, SP8, SPARC, SPINK5, SPTBN5, SRP14, SRSF10, SRSF11, SRSF5, SS18, SSBP2, ST6GALNAC3, ST6GALNAC6, STN1, STRN4, SULT1B1, SUMF1, SUMF2, SUPT3H, SYNJ1, SYNPO, SYT7, TBC1D3, TBC1D31, TBCK, TCEA2, TCEAL3, TEK, TFEB, TFPI, TGM2, THBS3, THOC1, THSD7A, TJAP1, TLR4, TMED7-TICAM2, TMEM100, TMEM106C, TMEM138, TMEM14B, TMEM212, TMEM35B, TMEM38A, TMEM86A, TMOD1, TMTC1, TNFAIP2, TNFRSF10A, TNFRSF11A, TNFSF10, TNIK, TP53I13, TPD52, TPM2, TPR, TRA2B, TRIB2, TRIM6, TRNAU1AP, TSC22D3, TSPAN7, TST, TTC1, TTC14, TTC39A, TTC8, TTLL1, TTLL7, TUBB2A, TXNIP, TYW5, UBXN4, UGGT2, ULK4, UQCRC2, USP53, VCAM1, VDAC3, VPS50, WARS1, WDFY2, WDR11, WDR35, WRN, XAF1, ZBTB12, ZCCHC8, ZMAT1, ZNF117, ZNF189, ZNF266, ZNF274, ZNF276, ZNF324, ZNF423, ZNF433, ZNF521, ZNF550, ZNF577, ZNF638, ZNF714, ZNF793, ZNG1F, ZSCAN30, ZWINT

Column: mmc4.xlsx-DE_Lists-H1-EC1-PC_coculture_PEG_50_MMP_2_mM_CRGDS_vs_H1_ES_cells
Caption: (on the same day) than for comparisons between PEG hydrogels with different crosslinking densities (**Table S3**)  Table S3. Differential Gene Expression Analysis for H1-EC-PC Cocultures, Related to Figure 2
Genes (1041): A2M, A4GALT, ABCA4, ABCA6, ABCA8, ABCC3, ABCG1, ABI3BP, ABLIM3, ACE, ACKR3, ACTA2, ACVRL1, ADAM12, ADAM9, ADAMTS14, ADAMTS4, ADAMTS9, ADAMTSL1, ADARB1, ADCY4, ADCY6, ADGRA2, ADGRF5, ADGRG1, ADGRL4, ADORA2A, AFAP1L1, AGFG2, AHNAK, AHNAK2, AHR, AHRR, AKR1C1, AKR1C2, ALDH3B1, AMPD3, ANGPT2, ANGPTL2, ANGPTL4, ANKH, ANKRD1, ANKRD33, ANPEP, ANTXR2, ANXA1, ANXA2, ANXA2R, APBA1, APLN, APLNR, APOLD1, AQP1, AREG, ARHGAP18, ARHGAP24, ARHGAP25, ARHGAP29, ARHGAP31, ARHGAP6, ARHGDIB, ARHGEF15, ARHGEF17, ARHGEF28, ARHGEF3, ARHGEF37, ARID5B, ARRDC3, ARSA, ATG16L2, ATOSA, ATOSB, ATP10D, ATP2B4, ATP8B4, ATXN1, B2M, BAALC, BAHCC1, BCL2, BCL3, BCL6, BCL6B, BDKRB1, BDKRB2, BGN, BHLHE40, BIRC3, BMP1, BMP2, BMP6, BMPR2, BNIP3, BNIP3L, BTBD19, BTG1, BTG2, C11orf96, C1QTNF1, C1QTNF6, C2CD2L, C2CD4A, C2CD4B, C7, CA12, CA2, CA9, CACNA1C, CACNA2D4, CACNB3, CALCRL, CALHM5, CAMK2N1, CAPN2, CARD6, CARD8, CASP4, CASP7, CAV1, CAV2, CAVIN1, CAVIN2, CAVIN3, CBLN3, CCDC102B, CCDC3, CCDC68, CCDC80, CCDC92, CCDC9B, CCL2, CCL20, CCN4, CCNG2, CCRL2, CD109, CD248, CD300A, CD34, CD44, CD68, CD82, CD93, CD99, CDH11, CDH13, CDH5, CDH6, CDK19, CDKN1A, CDKN1C, CDKN2A, CDKN2B, CDKN2D, CDYL2, CEBPD, CEMIP, CERCAM, CETP, CFB, CFH, CHD3, CHI3L2, CHRNA1, CHST1, CHST11, CHST15, CLCF1, CLDN11, CLDN5, CLEC11A, CLEC14A, CLEC1A, CLEC2B, CLEC3B, CLIP4, CMKLR1, CNRIP1, CNTNAP1, COL12A1, COL13A1, COL15A1, COL16A1, COL19A1, COL1A1, COL1A2, COL3A1, COL4A1, COL4A2, COL5A1, COL5A2, COL5A3, COL6A1, COL6A2, COL6A3, COL7A1, COL8A1, COLEC12, COMMD3, COMMD3-BMI1, COPZ2, CORO2B, COXFA4L2, COXFA4L3, CPA4, CPE, CPEB2, CPED1, CPM, CPNE5, CPQ, CREBRF, CREG2, CRIP2, CSF2RB, CSF3, CSGALNACT1, CSGALNACT2, CSPG4, CST3, CTHRC1, CTIF, CTNND1, CTSB, CTSF, CTSK, CUBN, CX3CL1, CXCL1, CXCL2, CXCL3, CXCL6, CXCL8, CXCR4, CYGB, CYP1A1, CYP1B1, CYSLTR2, DAB2, DACH1, DCHS1, DCLK2, DCN, DDX60L, DENND3, DENND6B, DEPP1, DEPTOR, DGKD, DIO3, DIPK2B, DISC1, DLC1, DLL4, DMTN, DNAH1, DOCK10, DOCK4, DOCK6, DOCK8, DOCK9, DRP2, DUSP1, DUSP10, DUSP18, DUSP4, DYNLT3, DYNLT5, DYSF, EBF1, EBI3, ECE1, ECM1, ECSCR, EDN1, EDNRA, EFEMP2, EFNA1, EFNB1, EFNB2, EGFL7, EGFLAM, EGFR, EGLN1, EGR2, EGR3, EHBP1L1, EHD2, ELF4, ELK3, EMCN, EMILIN1, EMP1, EMP3, ENG, ENPEP, EPAS1, EPHX4, EPS8, ERAP2, EREG, ERG, ESAM, ESM1, ETS1, EVA1B, EXOC3L1, EXOC3L2, EYA4, F2RL2, F2RL3, F3, FAM107B, FAM110D, FAM114A1, FAM124B, FAM167B, FAM219A, FAM241A, FAM43A, FAM89A, FANK1, FAP, FAS, FAT4, FBN1, FBRS, FBXL17, FBXL8, FBXO32, FCGRT, FCMR, FCN3, FER1L6, FERMT3, FGF7, FILIP1L, FKBP9, FLI1, FLRT2, FLT1, FLT4, FN1, FOSB, FOSL1, FOSL2, FOXC1, FOXC2, FOXD1, FOXF1, FOXF2, FOXL1, FOXP2, FOXQ1, FOXS1, FRMD4B, FRMPD2, FSTL3, FURIN, FZD1, FZD4, G0S2, GABRE, GALNT18, GALNT5, GASK1B, GATA2, GATA3, GATA4, GBE1, GBP1, GBP2, GBP3, GDF15, GEM, GGT5, GIMAP1, GIMAP1-GIMAP5, GIMAP4, GIMAP6, GIMAP8, GIPC3, GJA4, GLCE, GLIPR1, GLIS1, GLIS3, GMFG, GNG11, GNG2, GOLGA7B, GOLGA8A, GPNMB, GPR162, GPR183, GPR4, GPR85, GPRC5A, GPRIN3, GRAP, GREM1, GRK5, GSN, HAPLN1, HAVCR2, HBEGF, HCLS1, HCN2, HECA, HECW2, HEG1, HES4, HEY1, HGF, HGSNAT, HHAT, HHEX, HIC1, HIVEP3, HLA-E, HLX, HOPX, HOXB2, HOXB3, HOXB4, HOXB5, HOXB6, HOXB7, HOXB8, HOXB9, HPCAL1, HPGD, HRH1, HSD11B1, HSF4, HSPB6, HSPG2, HTRA1, HTRA3, ICAM1, ICAM2, IDUA, IER3, IER5L, IFI16, IFI44, IGF2, IGFBP1, IGFBP3, IGFBP4, IGFBP5, IGFBP7, IGFN1, IKBIP, IL11, IL16, IL18R1, IL1A, IL1B, IL1R1, IL1RAP, IL24, IL32, IL3RA, IL4I1, IL6, IL6ST, ILDR2, INHBA, INHBB, INKA1, IRAK2, IRF2, ISG20, ISLR, ITGA1, ITGA10, ITGA11, ITGA2, ITGA3, ITGA4, ITGA5, ITGA8, ITGA9, ITGB3, ITGBL1, ITPKB, ITPRID2, ITPRIPL2, JAG2, JAK1, JAK2, JAK3, JCAD, JOSD2, JUN, JUNB, KANK3, KCNA5, KCNE4, KCNF1, KCNJ15, KCNJ2, KCNJ8, KDM6B, KIAA1549L, KIAA1755, KIF19, KIFAP3, KIFC3, KITLG, KL, KLF2, KLF4, KLF6, KLF9, KLHL41, KLHL5, KLHL6, KYNU, LACC1, LAMA4, LAMB1, LAMB3, LAPTM5, LBH, LCP2, LDLRAD2, LGALS1, LGALS3, LIF, LIMCH1, LIMS1, LIMS3, LIX1L, LMNA, LMO2, LOX, LOXL2, LPAR1, LPAR6, LPCAT2, LRATD1, LRRC17, LRRC32, LRRC70, LRRC8C, LRRN3, LTB, LTBP1, LTBP2, LTBP3, LUM, LURAP1L, LXN, LY6K, LYL1, LYST, LYVE1, MAB21L2, MAF, MAFF, MAFK, MAML2, MAMLD1, MAN1A1, MAN2B2, MAP1A, MAP3K7CL, MAP3K8, MAPK10, MAPK11, MAST4, MBNL2, MCAM, ME3, MECOM, MEDAG, MEF2C, MEIS1, MEIS2, METRNL, MFNG, MGLL, MICAL2, MICALL2, MICOS10-NBL1, MLKL, MLLT6, MMP1, MMP14, MMP3, MMRN1, MMRN2, MOB3A, MPP4, MRC1, MRC2, MSRB3, MSX1, MT1E, MT2A, MT3, MTSS1, MTUS1, MVP, MXRA5, MYCT1, MYO18A, MYOF, MYZAP, NABP1, NBL1, NBPF10, NBPF14, NCOA7, NDNF, NDP, NDRG1, NEDD4, NEDD9, NFIC, NFIX, NFKB1, NFKB2, NHERF2, NID1, NID2, NKX3-1, NLRC3, NLRC5, NLRP1, NNMT, NOS3, NOSTRIN, NOTCH4, NOVA2, NOX4, NPAS2, NPDC1, NPR3, NPTX1, NR2F1, NR2F2, NR4A2, NR4A3, NRG1, NRGN, NRN1, NRP1, NRP2, NT5E, NTN1, NTN4, NXPH4, OAF, OAS3, OIT3, OLAH, OPTN, OSMR, P2RY6, P4HA1, P4HA2, P4HA3, PAG1, PALMD, PAMR1, PAPPA, PARP10, PCDH12, PCDH17, PCDHGA10, PCDHGA12, PCDHGA2, PCDHGA3, PCDHGA7, PCDHGB5, PCDHGB6, PCDHGB7, PCDHGC3, PCSK6, PDE3A, PDE4C, PDE4D, PDE7B, PDE8A, PDE8B, PDGFB, PDGFRA, PDGFRB, PDK4, PEAR1, PECAM1, PEDS1-UBE2V1, PFKFB4, PGF, PHC2, PHLDA1, PHLDA2, PIK3CG, PITPNM2, PKD1L1, PKNOX2, PLA2G4A, PLA2R1, PLAGL1, PLAT, PLAU, PLCB2, PLCL1, PLD1, PLEK2, PLEKHG1, PLK2, PLOD1, PLOD2, PLP2, PLPP4, PLVAP, PLXDC1, PLXNA2, PLXNA3, PLXNB3, PLXND1, PMP22, PNRC1, POPDC1, POU2F2, PPARG, PPFIA4, PPP1R15A, PPP1R18, PPP1R9B, PPP2R5B, PPP3CC, PRDM1, PRDM8, PREX1, PRG4, PRKCE, PRKCH, PRND, PROS1, PRR16, PRR29, PRR5L, PRRX1, PRSS23, PTCHD4, PTGDR2, PTGDS, PTGER4, PTGES, PTGFR, PTGR3, PTGS1, PTGS2, PTHLH, PTP4A3, PTPRB, PTPRE, PTPRM, PTX3, PXDC1, QPCT, RAB27B, RAC2, RAI1, RAMP2, RANBP3L, RARB, RASGRP3, RASIP1, RASSF2, RBM24, RCAN1, RCSD1, RFTN2, RFX8, RGCC, RGL1, RGS10, RGS20, RGS3, RGS4, RHOB, RHOBTB3, RHOJ, RIN2, RIN3, RIPOR1, RIPOR3, RNASE1, RNASE4, RNF144A, RNF152, RNF19A, ROBO4, RORA, RPS10-NUDT3, RPS6KA3, RRAD, RUNX1, RUSC2, S100A3, S100A6, S1PR1, S1PR3, SAMD9, SAMD9L, SAT1, SCARF1, SCG2, SCHIP1, SEC14L1, SEC14L2, SEC31B, SEMA3C, SEMA3G, SEMA5A, SEMA6D, SEMA7A, SERF1A, SERPINA3, SERPINB2, SERPINB4, SERPINB8, SERPIND1, SERPINE1, SETD7, SFXN3, SGIP1, SGK3, SH2D3C, SH3BP5, SH3PXD2A, SH3RF3, SH3TC1, SHANK3, SHC2, SHC4, SHE, SIAE, SIK1, SIPA1L2, SIRPB1, SIX1, SIX2, SLC12A2, SLC16A3, SLC16A6, SLC1A1, SLC1A2, SLC1A4, SLC22A4, SLC40A1, SLC46A3, SLC6A1, SLC6A12, SLC6A17, SLFN11, SLFN5, SLITRK2, SMAD3, SMAD6, SMOC1, SMOX, SMPD1, SMPDL3A, SMTN, SNAI2, SNED1, SNRK, SOAT1, SOX17, SOX18, SOX5, SOX7, SP140L, SP6, SPATA18, SPHK1, SPNS2, SPOCD1, SPON2, SPSB1, SPTA1, SPTBN5, SQOR, SRGN, SRPX2, SSC5D, ST3GAL1, ST8SIA4, STAB1, STARD13, STARD8, STC1, STING1, STS, STX11, STXBP5, SULF2, SULT1C4, SUSD6, SVEP1, SVIL, SYNE1, SYNE3, SYNM, SYNPO, SYTL4, TACC1, TAL1, TAMALIN, TANC1, TANC2, TBC1D3F, TBC1D9, TBX15, TBX18, TBX2, TBX3, TBXA2R, TCAF2, TCEA3, TCIM, TCIRG1, TCP11L2, TDRD10, TENM4, TEX101, TF, TFAP2C, TFPI, TFPI2, TGFB1, TGFB1I1, TGFB2, TGFB3, TGFBI, TGFBR2, TGM2, THBD, THBS1, THBS3, THSD1, TICAM1, TICAM2, TIE1, TIMP1, TIMP2, TIMP3, TIPARP, TIPE1, TLR4, TLR6, TM4SF1, TM4SF18, TMC8, TMEM119, TMEM156, TMEM158, TMEM190, TMEM204, TMEM217, TMEM235, TMEM255B, TMEM74B, TMOD2, TNFAIP1, TNFAIP2, TNFAIP3, TNFAIP6, TNFRSF10D, TNFRSF11B, TNFRSF14, TNFRSF19, TNFRSF1B, TNFRSF6B, TNFSF10, TNFSF4, TNS1, TNS2, TOM1L2, TOX2, TP53I11, TP53INP2, TRADD, TREM1, TRIM38, TRIM47, TRPC6, TRPV2, TSHZ1, TSLP, TSPAN15, TSPAN18, TTLL3, TWIST1, TXNIP, UACA, UAP1L1, UBA7, UBD, UBE2J1, UCN2, VAMP5, VASH1, VCAM1, VEGFC, VIM, VSIG2, VSIR, VSTM4, VWF, WIPF1, WIPI1, WLS, WNK4, WNT5A, WNT7B, WWTR1, YPEL2, ZAP70, ZEB1, ZEB2, ZFHX3, ZFPM2, ZIC1, ZIC4, ZMAT3, ZNF366, ZNF436, ZNF467, ZNF469, ZNF503, ZNF703, ZNF862, ZP1

Column: mmc4.xlsx-DE_Lists-Unnamed_7
Genes (936): A2ML1, AASS, ACAP1, ACOXL, ACTA1, ACTN3, ADAMTS19, ADAMTS8, ADCY2, ADCY5, ADD2, ADGRG2, ADGRG5, ADGRL1, ADGRV1, ADM2, ADRA2B, AFP, AIF1, AIF1L, ALDH1B1, ALPL, AMT, ANK2, ANK3, ANKEF1, ANKRD18A, ANKRD18B, ANKRD24, ANKRD34B, ANLN, ANO1, ANOS1, AP1M2, AP3B2, APOBEC3B, APOC1, ARHGAP11A, ARHGAP8, ARHGEF19, ARHGEF5, ART5, ASF1B, ASNS, ASPM, ASPNAT, ASRGL1, ASTN1, ATAD5, ATCAY, ATIC, ATP1A2, ATP1A3, ATP2A3, ATP5MF-PTCD1, AUNIP, AURKA, AURKB, B3GALT1, B3GALT5, B3GAT1, B3GNT7, B4GALNT3, B4GALNT4, BARD1, BCAM, BCL11B, BDH1, BEND3, BEND4, BEST2, BEX1, BEX2, BEX5, BICDL1, BICDL2, BIRC5, BLM, BMP7, BRCA1, BRCA2, BRI3BP, BSPRY, BST2, BTBD17, BUB1, BUB1B, C1orf116, C1orf226, C1orf94, C5orf34, C6orf132, CA14, CACNA1B, CACNA2D2, CACNG4, CACNG7, CADM2, CADM3, CALB1, CALB2, CALCR, CALN1, CAMKV, CAMSAP3, CAPN13, CAPN6, CARD11, CARMIL1, CARMIL3, CBLC, CBS, CCDC138, CCDC141, CCDC169-SOHLH2, CCDC88B, CCKBR, CCNA2, CCNB1, CCNB1IP1, CCNB2, CCNE1, CD177, CD24, CD74, CDC20, CDC25A, CDC25C, CDC45, CDC50B, CDC6, CDCA2, CDCA3, CDCA5, CDCA7, CDCA7L, CDCA8, CDH1, CDH3, CDH4, CDHR1, CDK1, CDKN3, CDS1, CDT1, CECR2, CELF5, CELSR2, CENPA, CENPE, CENPF, CENPH, CENPM, CENPU, CENPV, CENPW, CEP85, CFAP95, CGN, CHAC2, CHAF1A, CHAF1B, CHCHD6, CHDH, CHEK2, CHGA, CHRDL1, CHRNA9, CHRNB2, CHST13, CHST4, CHST8, CHST9, CIT, CKAP2L, CKB, CKMT1A, CKMT1B, CKS1B, CKS2, CLDN10, CLDN19, CLDN3, CLDN4, CLDN6, CNKSR1, CNKSR2, CNMD, CNTN1, CNTN2, CNTNAP2, COBL, COCH, COL26A1, COL2A1, COL9A1, COL9A3, COQ3, CORO1A, CORO2A, CR2, CRABP1, CRB2, CRB3, CRIP3, CRIPTO, CRLF1, CRYBB1, CRYBG2, CRYGD, CRYM, CTAGE4, CTCFL, CTNNA2, CTNND2, CTSH, CTSV, CUX2, CUZD1, CXADR, CYP26A1, DAB1, DACT2, DBF4, DCAF12L1, DCLK1, DCX, DDIAS, DDX25, DENND1C, DEPDC1, DEPDC1B, DGKK, DHCR24, DHFR, DHRS11, DIAPH3, DIRAS1, DKC1, DLEU7, DLG2, DLGAP3, DLGAP5, DLL3, DMKN, DNA2, DNAAF4, DNMT3B, DOCK2, DOCK3, DPEP3, DPF1, DPP10, DPP6, DPPA2, DPPA4, DPYSL5, DRAXIN, DSCC1, DSG2, DTL, DTNB, DUSP26, E2F1, E2F2, E2F8, ECEL1, EDARADD, EDNRB, EEF1A2, ELN, EME1, EMILIN3, EMX1, ENHO, EPB41L4B, EPCAM, EPHA1, EPHB6, EPHX3, EPN3, EPPK1, ERBB2, ERBB3, ERCC6L, ERVMER34-1, ESCO2, ESPL1, ESRP1, ESRP2, EXO1, FAAH2, FABP6, FABP7, FAHD2B, FAM110C, FAM111B, FAM117A, FAM149A, FAM169A, FAM241B, FAM86B1, FANCA, FANCD2, FANCI, FAT3, FAXC, FBN3, FBXL16, FBXO2, FBXO41, FBXO5, FEN1, FERMT1, FGF19, FGFBP3, FGFR2, FGFR3, FGFR4, FHDC1, FHIP1A, FIRRM, FLVCR1, FOXA3, FOXD3, FOXH1, FOXJ1, FOXM1, FRAS1, FREM2, FXYD7, FZD5, FZD7, GABRA1, GABRA3, GABRA5, GABRB3, GAL3ST1, GAL3ST3, GALNT12, GALNT14, GALNT16, GALNT17, GAPDHS, GARIN5A, GATM, GCSH, GDAP1L1, GDF3, GDPD2, GINS1, GINS2, GINS4, GLB1L2, GLB1L3, GLDC, GLI2, GLS2, GLT1D1, GLYATL1, GMNN, GNAO1, GNG4, GOLGA6B, GPC3, GPC4, GPM6A, GPR176, GPR19, GPR27, GPR63, GPR75-ASB3, GPRASP2, GPRIN2, GPT2, GPX3, GRB14, GRB7, GRHL2, GRIA4, GRID2, GRIK3, GRIK5, GRIP1, GRK3, GRM4, GRPR, GRTP1, GTF2H2C_2, GTSE1, GYG2, H2BC9, HAPLN3, HAPLN4, HAS3, HASPIN, HAUS8, HCN4, HELLS, HES3, HESX1, HHLA2, HJURP, HLA-DOA, HLA-DRA, HMGB2, HMMR, HMX2, HOMER2, HOOK1, HPDL, HPN, HRC, HRH2, HRH3, HS3ST4, HSD11B2, HTR1A, HTR3A, IDO1, IFNLR1, IGDCC3, IGFBPL1, IGLON5, IGSF1, IGSF21, IGSF3, IGSF9, IGSF9B, IL17RD, IL34, IMPA2, INAVA, INCENP, INHBE, INPP5J, IQGAP2, IQGAP3, IRS4, IRX2, ITIH5, ITLN2, JADE1, JAKMIP2, JDP2, JPH3, JPH4, KBTBD8, KCNG3, KCNH2, KCNK12, KCNK5, KCNQ2, KCTD14, KDF1, KIF11, KIF14, KIF15, KIF18B, KIF1A, KIF20A, KIF20B, KIF21A, KIF22, KIF23, KIF2C, KIF4A, KIF5A, KIFC1, KIRREL2, KLF15, KLHDC7A, KLHL13, KLHL23, KLKB1, KLRG2, KNDC1, KNL1, KNTC1, KREMEN2, KRT8, KRTCAP3, L1TD1, LAD1, LAMC3, LARGE2, LCK, LCTL, LEFTY1, LEFTY2, LGI2, LHFPL4, LIN28A, LIN28B, LINGO1, LMNB1, LMO3, LMTK3, LNP1, LPAR3, LRAT, LRFN2, LRP2, LRP8, LRRN1, LRRN2, LRRTM4, LSR, LY75-CD302, LYPD6, MACC1, MAD2L1, MAD2L2, MAGEA4, MAL2, MAP3K9, MAP7, MAPK4, MARVELD2, MARVELD3, MAT1A, MATK, MATN4, MBOAT1, MCM10, MCM2, MCM3, MCM4, MCM5, MCM6, MCM7, MCM8, MED12L, MELK, MEST, MID1IP1, MIS18A, MKI67, MND1, MOB3B, MPP2, MSH2, MSI1, MTFR2, MTHFD1, MX2, MYBL2, MYBPC2, MYCN, MYH14, MYH2, MYO3A, NALF2, NANOG, NAP1L2, NAP1L3, NASP, NAT10, NCAN, NCAPG2, NCAPH, NDC1, NDC80, NDUFC2-KCTD14, NEIL3, NELL2, NEU3, NFASC, NKAIN1, NKAIN4, NKX1-2, NLGN1, NLGN3, NLGN4X, NME1-NME2, NMRK2, NMU, NODAL, NOS1AP, NPAS1, NPM3, NPY1R, NR6A1, NRXN1, NRXN2, NSG1, NT5M, NTS, NUDT1, NUF2, NUP210, NUP35, NUSAP1, OCLN, OGDHL, OIP5, OLFM1, ORC1, ORC6, OTX2, OVOL1, OVOL2, PACSIN1, PAH, PAIP2B, PAK1, PAK3, PAK6, PALM3, PARP1, PARPBP, PATJ, PCDH11X, PCED1B, PCK2, PCLAF, PCOLCE2, PCSK9, PCYT1B, PDCD2L, PDE9A, PDPN, PDZD4, PFAS, PGBD5, PHC1, PHF21B, PHGDH, PHOSPHO2-KLHL23, PIF1, PIK3AP1, PIM2, PIMREG, PIP5K1B, PIPOX, PIWIL2, PKMYT1, PKP2, PKP3, PLA2G3, PLBD1, PLCH1, PLEKHA7, PLEKHG4B, PLEKHG6, PLK1, PLK4, PLP1, PLPPR3, PLS1, PLXDC2, PMEL, PNMA3, POC1A, PODXL2, POLA1, POLE2, POLQ, POLR3G, POU3F1, POU5F1, PPAT, PPM1E, PPM1J, PPP1R17, PPP1R1A, PPP2R2B, PRC1, PRDM14, PRELP, PRIM1, PRIMA1, PRKCB, PRKCG, PRKCQ, PRKCZ, PRODH, PROM1, PRSS16, PRSS8, PSAT1, PSRC1, PTPN5, PTPRZ1, PTTG1, QPRT, RAB11FIP1, RAB11FIP4, RAB17, RAB25, RAB34, RAB39A, RAB39B, RAD51, RAD51AP1, RAD54L, RAP1GAP2, RARRES2, RASAL1, RASGEF1A, RASL11B, RBFOX3, RBM47, RBPMS2, RCOR2, RECQL4, RFC3, RFC4, RGL3, RGMA, RGPD8, RHBDL3, RIC3, RIMS3, RIMS4, RIPOR2, RMI2, RNASEH2A, RND2, RNF103-CHMP3, RORB, RPA3, RPL39L, RPRM, RRM2, RSPO4, RTKN2, RTN4R, RTP1, RUMY1, RYR1, RYR2, SACK1D, SACK1F, SACK1H, SALL2, SALL3, SALL4, SAPCD2, SBK1, SCG3, SCGB3A2, SCN4A, SCN5A, SCNN1A, SDK2, SEC14L5, SELENOV, SEMA4D, SEMG1, SEPHS1, SEPTIN3, SEZ6, SFMBT1, SFRP2, SFTPB, SH2D3A, SH2D5, SH3GL2, SH3GL3, SHANK2, SHISA3, SHISA6, SHISAL1, SHISAL2B, SHMT1, SIT1, SKA3, SLAIN1, SLC13A4, SLC16A1, SLC16A10, SLC1A6, SLC27A2, SLC27A6, SLC2A14, SLC30A2, SLC30A3, SLC34A2, SLC37A2, SLC38A4, SLC52A3, SLC7A3, SLC7A5, SLC7A8, SLITRK1, SLITRK3, SMIM24, SMO, SMOC2, SMPDL3B, SNRPN, SNTG2, SNURF, SORCS1, SORL1, SOX2, SOX3, SP8, SPAG5, SPC24, SPIB, SPIN2A, SPINT1, SPINT2, SPMIP5, SPSB4, SPTSSB, SRSF7, SSC4D, ST14, ST8SIA3, STK26, STOX2, SUSD3, SUSD4, SYK, SYN2, SYNDIG1L, SYNE4, SYT13, SYT2, SYT4, SYT6, TAC3, TACC3, TAF4B, TAFA4, TAFA5, TAGLN3, TBL1Y, TC2N, TCEAL2, TCERG1L, TCL1B, TCOF1, TEDC2, TENM1, TENT5B, TERF1, TERT, TESMIN, TET1, TEX15, TFCP2L1, THBS4, TICRR, TIMELESS, TJP3, TLCD1, TLCD3B, TMEM125, TMEM52, TMEM59L, TMEM63C, TMEM97, TMPRSS2, TMSB15A, TNFRSF8, TNIK, TNNI3, TNNT1, TOM1L1, TOP2A, TOX, TOX3, TPX2, TRAIP, TRDN, TRIM14, TRIM54, TRIM71, TRIML2, TRIP13, TROAP, TRPM3, TSPAN33, TSPAN7, TSPOAP1, TTF2, TTK, TTYH1, TUBB2B, TUBB4A, TULP1, UBE2C, UBE2T, UCP2, UGT3A2, UGT8, UHRF1, UNC5D, UNG, URB2, URGCP-MRPS24, USP44, UTF1, VANGL2, VASH2, VIL1, VRK1, VRTN, VSNL1, VWC2, VWDE, WDHD1, WDR4, WDR62, WFDC2, WFIKKN1, WIPF3, WNK2, WWC1, YBX2, ZBTB8B, ZDHHC22, ZFP42, ZFR2, ZGRF1, ZIC3, ZIC5, ZMAT4, ZNF239, ZNF296, ZNF311, ZNF367, ZNF385C, ZNF488, ZNF589, ZNF649, ZNF732, ZNF90, ZNF93, ZNG1F, ZSCAN10, ZWINT

Column: mmc4.xlsx-DE_Lists-Unnamed_8
Genes (1013): A2M, ABCA4, ABCA6, ABCA8, ABCC3, ABCG1, ABI3BP, ABLIM3, ACE, ACKR3, ACTA2, ACTG2, ACVRL1, ADAM12, ADAMTS2, ADAMTS4, ADAMTS9, ADCY4, ADGRA2, ADGRF5, ADGRG1, ADGRL4, ADORA2A, AFAP1L1, AGFG2, AHNAK, AHNAK2, AHR, AHRR, AIRE, AJAP1, AKR1C1, AKR1C2, ALDH3B1, ANGPT2, ANGPTL2, ANGPTL4, ANKH, ANKRD1, ANKRD33, ANPEP, ANTXR2, ANXA1, ANXA2R, APBA1, APLN, APOB, APOD, APOL3, APOLD1, AQP1, AREG, ARHGAP18, ARHGAP24, ARHGAP25, ARHGAP29, ARHGAP31, ARHGAP6, ARHGDIB, ARHGEF15, ARHGEF17, ARHGEF28, ARHGEF37, ARID5B, ARSA, ATG16L2, ATOSA, ATOSB, ATP10D, ATP2B4, ATXN1, B2M, BAALC, BAHCC1, BCL2, BCL3, BCL6, BCL6B, BDKRB1, BDKRB2, BGN, BHLHE40, BIRC3, BMP1, BMP6, BMPR2, BTBD19, BTG2, C11orf96, C1QTNF1, C1QTNF5, C1QTNF6, C1QTNF7, C2CD2L, C2CD4A, C2CD4B, C3, C7, CA12, CA2, CA9, CACNA1C, CACNB3, CALCRL, CALHM5, CAMK2N1, CAPN2, CARD16, CARD8, CASP1, CASP4, CASP7, CAV1, CAV2, CAVIN1, CAVIN2, CAVIN3, CBLN3, CCDC102B, CCDC3, CCDC68, CCDC80, CCDC92, CCDC9B, CCL2, CCL20, CCN4, CD109, CD248, CD34, CD44, CD68, CD82, CD93, CD99, CDH11, CDH13, CDH5, CDH6, CDK19, CDKN1A, CDKN2A, CDKN2B, CDYL2, CEBPD, CEMIP, CERCAM, CETP, CFB, CFH, CHST1, CHST15, CHSY3, CLDN11, CLDN5, CLEC11A, CLEC14A, CLEC1A, CLEC2B, CLEC3B, CLIP4, CMKLR1, CNRIP1, CNTNAP1, COL12A1, COL13A1, COL15A1, COL16A1, COL19A1, COL1A1, COL1A2, COL3A1, COL4A1, COL4A2, COL5A1, COL5A2, COL5A3, COL6A1, COL6A2, COL6A3, COL7A1, COL8A1, COLEC10, COLEC12, COMMD3, COPZ2, CORO2B, COX7A1, COXFA4L2, COXFA4L3, CPE, CPEB2, CPED1, CPM, CPNE5, CPQ, CPXM1, CRACDL, CREB5, CREG2, CRIP2, CSF2RB, CSF3, CSGALNACT1, CSGALNACT2, CSPG4, CST2, CST3, CTBS, CTHRC1, CTIF, CTNND1, CTSB, CTSF, CTSK, CTSS, CUBN, CX3CL1, CXCL1, CXCL2, CXCL8, CXCR4, CYGB, CYP1B1, CYP26B1, CYSLTR2, CYTH4, DAB2, DACH1, DCHS1, DCN, DDX60L, DENND3, DENND6B, DEPP1, DEPTOR, DIO2, DIO3, DIPK2B, DISC1, DLC1, DLL4, DMTN, DNAH1, DOCK10, DOCK4, DOCK6, DOCK8, DOCK9, DPP4, DRP2, DUSP1, DUSP10, DUSP18, DUSP4, DYNLT3, DYSF, EBF1, EBF3, EBF4, EBI3, ECE1, ECM1, ECSCR, EDN1, EDNRA, EFEMP2, EFNA1, EFNB2, EGFL7, EGFLAM, EGFR, EGLN1, EGR2, EGR3, EHBP1L1, EHD2, ELF4, ELK3, EMCN, EMILIN1, EMILIN2, EMP1, EMP3, ENG, ENOX1, ENPEP, EPAS1, EPS8, ERAP2, EREG, ERG, ESAM, ESM1, ETS1, EVA1A, EVA1B, EXOC3L1, EXOC3L2, EYA4, F2RL2, F2RL3, F3, FAM114A1, FAM124B, FAM167B, FAM219A, FAM241A, FAM43A, FAM89A, FANK1, FAP, FAS, FAT4, FBN1, FBRS, FBXL17, FBXL8, FBXO32, FCGRT, FCMR, FER1L6, FERMT3, FGF7, FILIP1L, FKBP7, FKBP9, FLI1, FLT4, FN1, FOSB, FOSL2, FOXC1, FOXC2, FOXD1, FOXF1, FOXF2, FOXL1, FOXP2, FOXQ1, FOXS1, FRMD4B, FRMPD2, FSTL3, FZD1, FZD10, G0S2, GABRE, GALNT18, GALNT5, GASK1B, GATA2, GATA3, GBE1, GBP1, GBP2, GBP3, GDF15, GEM, GGT5, GIMAP1, GIMAP1-GIMAP5, GIMAP4, GIMAP6, GIMAP8, GIPC3, GJA4, GLIPR1, GLIS1, GLIS3, GMFG, GNG11, GNG2, GOLGA7B, GOLGA8A, GPNMB, GPR162, GPR183, GPR4, GPR85, GPRC5A, GPRIN3, GRAP, GREM1, GRK5, GUCY1A1, GUCY1A2, HAPLN1, HBEGF, HCLS1, HCN2, HECA, HECW2, HEG1, HES4, HEY1, HEYL, HGF, HGSNAT, HHAT, HHEX, HIC1, HIGD1B, HIVEP3, HLA-E, HLX, HOPX, HOXB2, HOXB3, HOXB4, HOXB5, HOXB6, HOXB7, HOXB8, HOXB9, HPCAL1, HPGD, HRH1, HSD11B1, HSF4, HSPB6, HSPE1-MOB4, HSPG2, HTRA1, HTRA3, ICAM1, ICAM2, ICOSLG, IDUA, IER3, IER5L, IFI16, IFI44, IGF2, IGFBP1, IGFBP3, IGFBP4, IGFBP5, IGFBP7, IGFN1, IKBIP, IL11, IL16, IL18R1, IL1B, IL1R1, IL1RAP, IL24, IL32, IL3RA, IL6, IL6ST, ILDR2, INHBA, INHBB, IRAG1, IRAK2, IRAK3, ISLR, ISLR2, ITGA1, ITGA10, ITGA11, ITGA2, ITGA4, ITGA5, ITGA8, ITGA9, ITGB3, ITGB4, ITPKB, ITPRID2, ITPRIPL2, JAG2, JAK1, JAK2, JAK3, JCAD, JOSD2, JUN, JUNB, KANK3, KBTBD11, KCNA5, KCNE3, KCNE4, KCNF1, KCNJ15, KCNJ2, KCNJ8, KCNQ3, KDELR3, KDM6B, KIAA1549L, KIAA1755, KIF19, KIFAP3, KIFC3, KITLG, KL, KLF2, KLF4, KLF6, KLF9, KLHL41, KLHL5, KLHL6, KYNU, LAMA4, LAMB1, LAMB3, LAPTM5, LBH, LCP2, LDLRAD2, LGALS1, LGALS3, LIF, LIMCH1, LIMS3, LIX1L, LMNA, LMO2, LMOD1, LOX, LOXL1, LOXL2, LPAR1, LPAR6, LPCAT2, LRATD1, LRRC17, LRRC32, LRRC70, LRRC8C, LRRN3, LSAMP, LTB, LTBP1, LTBP2, LTBP3, LTK, LUM, LURAP1L, LXN, LY6H, LY6K, LYL1, LYST, LYVE1, MAB21L2, MAFF, MAFK, MAML2, MAMLD1, MAN1A1, MAN2B2, MAP1A, MAP3K7CL, MAP3K8, MAPK10, MAPK11, MAST4, MBNL2, MCAM, ME3, MECOM, MEDAG, MEF2C, MEIS1, MEIS2, METRNL, MFRP, MGLL, MGP, MICAL2, MICALL2, MICOS10-NBL1, MLKL, MLLT6, MMP1, MMP14, MMP2, MMP3, MMRN2, MOB3A, MPP4, MRC2, MSRB3, MSX1, MT1E, MT2A, MTSS1, MTUS1, MVP, MXRA5, MYBPH, MYCT1, MYH3, MYOF, MYZAP, NABP1, NBL1, NBPF10, NBPF14, NCOA7, NDNF, NDP, NDRG1, NEDD4, NFIC, NFIX, NFKB2, NHERF2, NID1, NID2, NKAPL, NKX3-1, NLRC3, NLRC5, NLRP1, NNMT, NOS3, NOTCH4, NOVA2, NOX4, NPAS2, NPR3, NPTX1, NR2F1, NR2F2, NR4A2, NR4A3, NRBP2, NRG1, NRGN, NRN1, NRP1, NT5E, NTN1, NTN4, NXPH4, OAF, OAS3, OLAH, OLFML1, OPTN, OSBPL5, OSMR, P4HA1, P4HA2, P4HA3, PAG1, PALLD, PALMD, PAMR1, PAPPA, PARP10, PCDH12, PCDH17, PCDHGA10, PCDHGA12, PCDHGA2, PCDHGA3, PCDHGA4, PCDHGA7, PCDHGB5, PCDHGB6, PCDHGB7, PCDHGC3, PCSK6, PDE3A, PDE4C, PDE4D, PDE7B, PDE8A, PDE8B, PDGFB, PDGFRA, PDGFRB, PDK4, PEAR1, PECAM1, PFKFB4, PGF, PHC2, PHLDA1, PHLDA2, PIK3CG, PIK3R6, PITPNM2, PKNOX2, PLA2G4A, PLA2R1, PLAGL1, PLAT, PLAU, PLCL1, PLD1, PLEK2, PLEKHG1, PLK2, PLOD1, PLOD2, PLP2, PLPP4, PLVAP, PLXDC1, PLXNA2, PLXNA3, PLXNB3, PLXND1, PMP22, PNRC1, POPDC1, POSTN, PPARG, PPP1R15A, PPP1R18, PPP1R9B, PPP2R5B, PPP3CC, PRDM1, PRDM8, PREX1, PRG4, PRKCE, PRKCH, PRND, PROS1, PRR16, PRR29, PRR5L, PRRX1, PRSS23, PTCHD4, PTGDR2, PTGDS, PTGER4, PTGES, PTGFR, PTGIR, PTGS1, PTGS2, PTP4A3, PTPRB, PTPRE, PTPRM, PTX3, PXDC1, QPCT, RAB27B, RAC2, RAI1, RANBP3L, RARB, RASGRP3, RASIP1, RASSF2, RBM24, RCN3, RCSD1, RFTN2, RFX8, RGCC, RGL1, RGS10, RGS20, RGS3, RGS4, RHOB, RHOBTB3, RHOJ, RIN2, RIN3, RIPOR1, RIPOR3, RNASE1, RNASE4, RNF152, RNF19A, ROBO4, RORA, RPS10-NUDT3, RRAD, RUNX1, RUSC2, S100A3, S100A6, S1PR1, S1PR3, SAMD9, SAMD9L, SAT1, SCARF1, SCG2, SCN3B, SEC14L2, SEC16B, SEC31B, SEMA3C, SEMA5A, SEMA6D, SERPINA3, SERPINB8, SERPINE1, SFXN3, SGIP1, SGK3, SH2D3C, SH3BP5, SH3PXD2A, SH3RF3, SH3TC1, SHANK3, SHC2, SHC4, SHE, SIAE, SIK1, SIL1, SIPA1L2, SIX1, SIX2, SLC16A3, SLC16A6, SLC1A2, SLC1A4, SLC22A4, SLC30A4, SLC40A1, SLC46A3, SLC6A1, SLC6A17, SLC7A14, SLFN11, SLFN5, SLITRK2, SLITRK6, SMAD3, SMAD6, SMOC1, SMPD1, SMPDL3A, SMTN, SNAI2, SNED1, SOX17, SOX18, SOX5, SOX7, SP140L, SP6, SPARC, SPATA18, SPHK1, SPNS2, SPOCD1, SPON2, SPSB1, SPTA1, SPTBN5, SQOR, SRGN, SRPX2, SSC5D, ST3GAL1, ST8SIA4, STAB1, STARD13, STARD8, STC1, STING1, STX11, SULF2, SULT1C4, SUSD6, SVEP1, SVIL, SYNC, SYNE1, SYNE3, SYNM, SYNPO, SYTL4, TACC1, TAL1, TAMALIN, TANC1, TBC1D3F, TBC1D9, TBX15, TBX18, TBX2, TBX3, TBX5, TBXA2R, TCEA3, TCIM, TCIRG1, TDRD10, TENM4, TEX101, TF, TFAP2C, TFPI, TFPI2, TG, TGFB1, TGFB1I1, TGFB2, TGFB3, TGFBI, TGFBR2, TGM2, THBD, THBS1, THBS2, THBS3, THSD1, TICAM1, TIE1, TIMP1, TIMP2, TIMP3, TIPARP, TIPE1, TLR4, TLR6, TM4SF1, TM4SF18, TMC8, TMED7-TICAM2, TMEM119, TMEM156, TMEM158, TMEM204, TMEM217, TMEM235, TMEM255B, TMEM74B, TMOD2, TNC, TNFAIP1, TNFAIP3, TNFAIP6, TNFRSF10D, TNFRSF11B, TNFRSF14, TNFRSF19, TNFRSF1B, TNFRSF6B, TNFSF10, TNFSF4, TNNT3, TNS1, TNS2, TOM1L2, TP53I11, TP53INP2, TRADD, TREM1, TRIM38, TRIM47, TRPA1, TRPV2, TSHZ1, TSLP, TSPAN15, TSPAN18, TTLL3, TWIST1, TXNIP, TYMP, UACA, UBA7, UBD, UCN2, ULBP2, VAMP5, VASH1, VCAM1, VEGFC, VIM, VSIR, VSTM4, VWF, WIPF1, WIPI1, WLS, WNT16, WNT5A, WNT7B, WWTR1, YPEL2, ZBTB47, ZCCHC24, ZEB1, ZEB2, ZFHX3, ZFPM2, ZIC1, ZIC4, ZMAT3, ZNF25, ZNF366, ZNF436, ZNF467, ZNF469, ZNF503, ZNF703, ZNF862, ZP1
